Paper: PMC3446306
Gene lists read by software from the paper's tables and supplementary files (Rummagene). Names were converted to human gene symbols, whatever the organism studied; row order is not kept.

Column: gb-2012-13-4-r32-S8.CSV--Gene
Caption: be involved in intestinal biology (459) and immunity and defense (660) (see Additional files **8**)  Additional file 8Data set 1. Discrete sets of biomarkers (genes) known to be involved in intestinal biology (459)  Click here for file
Genes (455): AATF ACADS ACSL4 ACTC1 ADAM9 ADAMTS1 AKAP12 ALCAM ALOX12 ALOX12B ALOX5 AMPD3 ANTXR1 ANXA1 ANXA3 APBA2 APC APC2 APEX1 ARG1 ARG2 ATOH1 ATP8A1 AXIN2 BAD BAX BCL2 BCL2L1 BCL2L11 BCL2L12 BCL2L14 BDKRB2 BECN1 BMP2 BMPR2 CA12 CA4 CA5A CA5B CACNA1C CACNA1D CACNB2 CAMK2A CAMK2D CASP1 CBX5 CD44 CD9 CDC42 CDC42EP3 CDH1 CDK4 CDKAL1 CDKN1A CDKN1C CDKN2A CEACAM1 CEACAM6 CEACAM7 CEBPB CEMIP CLDN1 CLDN3 CLDN5 CLDN8 CMA1 CNR1 CNR2 COL14A1 COL1A1 COL3A1 COL5A3 COMMD3 COX4I1 COX5B CRELD1 CRIPTO CSPG4 CTDSPL CTNNA1 CTNNB1 CXCL1 CXCL16 DAPK1 DAPK3 DBI DCN DDX11 DDX5 DES DLL4 DNMT3B DSG2 E2F1 EFNB1 EGF EGFR EIF6 ELP1 EMSY EP400 EPAS1 EPHB3 ERBB2 ESR1 F11R FABP1 FABP2 FFAR3 FGF18 FGF4 FGF5 FGFR1 FHL1 FLNB FLT1 FOXA2 FOXA3 FOXD1 FOXD2 FOXD3 FOXD4L1 FOXE1 FOXE3 FOXG1 FOXJ2 FOXJ3 FOXL1 FOXL2 FOXM1 FOXN1 FOXO1 FOXO3 FOXP1 FOXP2 FOXP3 FOXP4 FOXR2 G6PD GADD45A GADD45B GATA4 GATA6 GCM1 GFAP GFUS GNL1 GPX1 GPX3 GRB7 GREM2 GSN GSS GSTA2 GSTM1 GSTM3 GSTM4 GSTM5 GSTP1 GUCA2A GUCA2B GUCY1B1 HDAC2 HEYL HGF HIF1A HIF3A HIP1 HMGA1 HMGB1 HMGCL HMGCS2 HOXA1 HOXA10 HOXA11 HOXA3 HOXA4 HOXA5 HOXA9 HOXB1 HOXB13 HOXB2 HOXB3 HOXB4 HOXB5 HOXC10 HOXC5 HOXC6 HOXD10 HPGD HRH1 HRH3 HSD17B2 HSPA12B HSPA1A HSPA1B HTR3B ICAM1 ID2 ID4 IER3 IFITM1 IFITM2 IGF1 IGF1R IGF2 IGF2BP2 IHH IKBKE IKBKG IL12B IL17B IL17C IL17D IL1A IL1B IL1R2 IL22 IL23A IL25 IL2RA IL2RB IL2RG IL6 INS ITGAL KCNH2 KIT KLF4 KLK15 KLK2 KLK6 KNG1 KRT8 LAMA1 LAMB1 LAMC1 LAMC2 LEF1 LEFTY2 LGALS3 LGALS3BP LGR5 LIFR LIG3 LIN28A LPAR2 LRRK2 LTB4R LTB4R2 LYZL6 MAML1 MAPK11 MAPK14 MAPK4 MAPK6 MCM2 MEF2C MEIS1 MET MMP25 MMP3 MMP7 MMP9 MSH3 MSI2 MSRB3 MUC1 MUC2 MUC3B MUC4 MUC5AC MUC5B MUC6 MYB MYC MYOD1 NDN NES NEUROD1 NFKB1 NFKB2 NIFK NKX2-3 NOD1 NODAL NOS2 NOS3 NOTCH1 NOTCH2 NOTCH3 NOX1 NPAT NR3C1 NR5A2 NR6A1 NTHL1 NTN1 ODC1 OGG1 OLIG2 ORMDL3 PARK7 PAX4 PAX6 PCDH7 PCNA PDE4B PDE4C PDE4D PDX1 PECAM1 PHB1 PIK3C2G PIK3R1 PLA2G10 PLA2G2D PLA2G4C PLA2G5 PLAT PLAU PLAUR PLCB2 PLCD3 PLCD4 PLCE1 PLCG1 PLCG2 PLD2 PLPP1 PLPP2 PLPP3 PLS3 POLB POLG POU5F1 PPARD PPARG PRKACA PRKACB PRKACG PRKAR1A PRKAR1B PRKCA PRKCB PRKCE PRKCH PRKDC PRKN PRPH PTAFR PTGER3 PTGER4 PTGFRN PTGIR PTGS1 PTGS2 PTK2 PTK2B PTPN22 RAC1 RAD51D RAF1 RB1 RBL1 RBL2 RBP1 REG4 REL RUNX2 RXRA S100A8 S100A9 SAT2 SCD SCN5A SDC1 SELE SELL SELP SERPINA1 SERPINA11 SERPINA12 SERPINE1 SERPINH1 SFRP5 SIRT1 SLC24A3 SLC26A2 SLC2A1 SLC5A12 SLC6A14 SMAD3 SMO SOCS2 SOD1 SOD2 SOX4 SPARC STAT3 STX2 SYP TBXA2R TBXAS1 TBXT TCF4 TCF7L2 TFCP2L1 TFF3 TGFB1I1 TGFB2 TGFB3 TGFBR2 TGFBR3 TGM4 THBS2 TIMP3 TJP1 TLR2 TLR3 TLR4 TLR5 TLR9 TMEFF2 TNF TNFAIP1 TNFRSF10B TNFRSF10D TNFRSF1A TNFRSF1B TNFSF13B TP53 TP63 TPM3 TPT1 UCP1 UCP2 UCP3 VCAN VDR VNN1 WNT1 WNT2 WNT2B WNT3 WNT3A WNT4 WNT5A WNT6 WNT7B WNT8B WNT9A WT1 YWHAQ YWHAZ

Column: gb-2012-13-4-r32.nxml--Gene
Caption: identified host genes are listed along with their functional annotation and related biological response; VAV**2**  Relative gene expression levels in breast-fed (BF) versus formula-fed (FF) infants following a 3-month feeding periodTACR1RELDUOX2VAV2NDST1AOC3SP2IL1AALOX5BPIL1KLRF1
Genes (11): ALOX5 AOC3 BPIFB2 DUOX2 IL1A KLRF1 NDST1 REL SP2 TACR1 VAV2

Column: gb-2012-13-4-r32-S9.CSV--Gene
Caption: prior knowledge, discrete sets of biomarkers (genes) known to be involved in intestinal biology (45**9**)  Additional file 9Data set 2. Discrete sets of biomarkers (genes) known to be involved in immunity and defense (660)  Click here for file
Genes (657): A1BG ABCB10 ABCC10 ABCC11 ABCC3 ABCC5 ABCC6 ABCC8 ABCF1 ABHD14B ACTA2 ACVR1B ACVR2A ADGRE2 ADORA2A ADORA3 ADRB3 AGER AHSG AIM2 AIRE ALOX12 ALOX5 AMHR2 ANTXR1 ANTXR2 ANXA8 AOC2 AOC3 APLN APOH ARHGAP1 ARHGAP10 ARHGAP15 ARHGAP17 ARHGAP22 ARHGAP23 ARHGAP26 ARHGAP30 ARHGAP4 ARHGAP6 ARHGAP9 ASGR2 ATG16L1 ATM AXL B2M BCL6 BCL9 BDKRB2 BLK BMPR1A BMPR2 BPHL BPI BPIFA1 BPIFB2 BTK C1QA C1QL1 C1QL2 C1QL4 C1QTNF1 C1QTNF6 C1RL C1S C7 C8B CACYBP CAMLG CASP1 CASP8 CCL14 CCL16 CCL17 CCL18 CCL21 CCL22 CCL23 CCL24 CCL25 CCL4 CCL5 CCL7 CCN2 CCNL2 CCR7 CCR8 CCR9 CCRL2 CD1B CD1C CD1E CD200 CD207 CD22 CD244 CD3E CD3G CD40 CD40LG CD47 CD48 CD59 CD6 CD63 CD7 CD74 CD79A CD81 CD82 CD86 CD8A CD9 CD96 CDH1 CEACAM6 CEBPB CES2 CIITA CISH CLCF1 CLEC2B CLEC4F CLEC7A CMA1 CNIH2 CNIH3 COL14A1 COL1A1 COL3A1 COL4A1 COL5A2 COL5A3 COLEC10 COQ10A COQ10B CPN2 CR2 CRB1 CRB2 CRB3 CREBBP CRNN CSF3 CSNK2A1 CSNK2A2 CTHRC1 CTNNB1 CTSG CTSK CTSS CX3CL1 CXCL1 CXCL16 CXCL2 CXCL3 CXCL8 CXCR3 CXCR6 CYBB CYSLTR2 DAPP1 DDT DEFA4 DEFA5 DEFB118 DEFB119 DEFB124 DISP3 DLC1 DNAJA1 DNAJA3 DNAJA4 DPH2 DUOX2 DUSP16 E2F5 EDA EGF EGFR EIF2AK2 EIF2AK3 ELK1 ELK4 ELP1 ENG EP300 EPHX1 F12 F13A1 F13B F9 FBXO42 FCAR FCER2 FCGR2A FCGRT FCRL1 FCRL3 FGB FGF2 FGF7 FGFR1 FGFR1OP2 FGG FKBP3 FKBP4 FKBP5 FLT3LG FOSL1 FOXP3 FUT3 FUT6 FUT7 FYN FZD1 FZD3 FZD4 FZD6 FZD8 GAB1 GAB2 GAB3 GADD45A GADD45B GBP1 GBP2 GIMAP5 GIMAP6 GIMAP7 GIMAP8 GLI1 GLI2 GLI3 GPX1 GPX3 GRB2 GSTA2 GSTM1 GSTM3 GSTM4 GSTM5 GSTO1 GSTP1 GSTT2 GULP1 GYPC GZMH HASPIN HCK HDAC4 HFE HGF HLA-DMA HLA-DMB HLA-DOB HLA-DPA1 HLA-DQA1 HLA-DQB2 HLA-DRA HLA-DRB5 HLA-E HLA-F HLA-G HMGB1 HRH1 HRH4 HS3ST1 HS3ST2 HS3ST3A1 HS3ST3B1 HSF1 HSFY1 HSH2D HSPA1A HSPA1B HSPA1L HSPA6 HSPA8 HSPB1 HSPB3 HSPB7 HSPB8 HSPD1 HYOU1 ICAM1 ICAM2 ICAM3 ICAM4 IER3 IFI30 IFI35 IFIT1 IFIT2 IFIT5 IFITM1 IFITM2 IFITM3 IFNA17 IFNA2 IFNAR2 IFNGR1 IFNLR1 IGBP1 IGF1 IGLL1 IKBKE IL10RB IL11RA IL12B IL12RB1 IL12RB2 IL15 IL17B IL17C IL17D IL17RB IL17RC IL17RD IL17RE IL19 IL1A IL1B IL1R2 IL1RN IL20 IL21R IL22 IL22RA2 IL23A IL24 IL27RA IL2RA IL2RB IL36A IL36R IL37 IL4 IL4R IL5 IL6 IL6R IL7R ILF2 IRAG1 IRAG2 IRAK1 IRAK2 IRF1 IRF2 IRF5 IRF7 IRF8 ISG20 ITGA2 ITGA3 ITGA4 ITGA5 ITGA6 ITGAV ITGB5 ITPR1 ITPR2 ITPR3 JAK1 KIR3DL2 KIT KLF6 KLRF1 KNG1 LAIR2 LCN2 LEF1 LEMD1 LGALS2 LGALS3 LGALS3BP LGALS4 LGALS8 LIF LIFR LITAF LMO1 LMO2 LPO LRCH1 LRCH3 LRCH4 LRP6 LRRC15 LRRC28 LRRC40 LRRC57 LRRC59 LRRC7 LRRC8A LRRC8D LRRC8E LRRK2 LRSAM1 LTB4R LTB4R2 LTBP2 LTBP4 LTBR LYN LYZL6 MAEA MAL MALT1 MAP2K3 MAP2K4 MAP3K10 MAP3K11 MAP3K9 MAP4K4 MAPK8IP3 MAPKAPK2 MCFD2 MERTK MET MICA MICB MMD MMP3 MMP7 MMP9 MOCOS MPST MPV17 MR1 MSRA MSRB1 MSRB3 MTARC1 MUC1 MYD88 NCR1 NCSTN NDST1 NECTIN2 NECTIN3 NECTIN4 NFAT5 NFATC1 NFATC2 NFATC3 NFKB1 NFKB2 NFKBIA NFKBIB NFKBIL1 NFRKB NKG7 NKTR NMI NOTCH1 NOTCH2 NOTCH3 NOX1 NOX5 NOXA1 NPTX2 NPTXR NR2C2 NR3C1 NR4A1 NR4A2 NR4A3 NUP88 OAS1 OAS2 OASL OSCAR OTUB2 PAFAH2 PARK7 PDGFA PDGFRA PDGFRB PF4 PGLYRP4 PILRB PLA2G4F PLAT PLAU PLAUR PLG PLSCR1 PLSCR4 PON2 PPARA PPARD PPARG PPIA PPIB PPIF PPIH PPIL1 PPIL2 PPIL3 PPIL4 PPP2R2A PPP2R2B PPP2R2D PPP3CA PPP3CB PRDX2 PRDX6 PRG2 PRG3 PRKAB1 PRKAG2 PRKAG3 PROC PROCR PROZ PSEN1 PSENEN PTAFR PTGS1 PTGS2 PTK2 PTK2B PTPN22 PTPRC RAC1 RAET1E RBL1 RBL2 REL RGMA RGS1 RNPEP RORC S100A8 S100A9 SAA2 SAA4 SARM1 SCARB1 SDC4 SELENBP1 SELENOP SEMA4A SEMA4D SEMA5A SEMA5B SERP1 SERPINE1 SH3BP4 SIGLEC1 SLA SLAMF6 SLAMF7 SLAMF8 SLAMF9 SLC11A1 SLC22A5 SLIT3 SLURP1 SMAD1 SMAD3 SMAD4 SMAD5 SMAD7 SMG1 SMO SNED1 SOCS1 SOD1 SOD2 SP2 SP3 SP4 SPACA3 SPI1 SQSTM1 SRC STAT2 STAT3 STAT5B STAT6 SUFU SWAP70 SYK TAB1 TACR1 TACR3 TAPBPL TBX21 TBXA2R TBXAS1 TCF7L2 TCIRG1 TEC TFCP2 TFCP2L1 TFPI TFPI2 TGFB2 TGFB3 TGFBR1 TGFBR2 TGFBR3 TGFBRAP1 THBS1 THBS2 THBS3 THBS4 TICAM1 TIPE1 TIPE2 TIPE3 TIRAP TLR2 TLR3 TLR4 TLR5 TLR9 TMPO TNF TNFAIP8 TNFRSF1A TNFRSF1B TNFRSF8 TNFRSF9 TNKS TPSG1 TPT1 TRAF6 TRAP1 TSPAN4 TST TYRO3 TYROBP UBE2N UBE2V1 ULBP1 ULBP2 ULBP3 VANGL2 VAV2 VAV3 VTCN1 VTN VWF WAS WASL WNT5A XBP1 XCL1 XRCC3 XRCC5 XRCC6 YY1
